Paper: PMC9244402
Source: Rummagene, which extracts columns of genes from supplementary tables. Genes are given as human symbols even where the study used another organism, and not in the table's order.

Column: Table1.XLSX-Differentially_expressed_mRNAs-genes
Caption: Click here for additional data file
Genes (15): CISH, CSRNP1, DHRS2, DLGAP3, EGR1, EP300, GRM2, HMOX1, IFITM3, OSTN, PIK3R5, RELB, SEMA3C, TNS1, ZNF296
